Paper: PMC9805427
Source: Rummagene, which extracts columns of genes from supplementary tables. Genes are given as human symbols even where the study used another organism, and not in the table's order.

Column: 41598_2022_27293_MOESM4_ESM.xlsx-CHD7_targets_in_hNCC-Symbol
Caption: target genes based on the ChIP-seq information for hiPSCs, hNECs, and hNCCs (Supplementary Table **S3**)  Supplementary Table S3
Genes (265): ACTN4, ADAMTS15, AHRR, ALOX5AP, AMOTL2, ANAPC13, ANTXR1, APLN, ARHGAP23, ARHGAP27, ARID5B, ARL3, ARMC9, ARSB, ARSI, ATOH8, ATOX1, ATP6V0A1, AUTS2, BACH2, BATF3, BCAR1, BCAS1, BCL9L, BIN1, BMF, BNC2, BPI, BTBD19, CABLES1, CADM1, CAMK2B, CAMTA1, CARD10, CBX7, CCDC85C, CCDC97, CDC50B, CDH5, CDK17, CHD2, CIBAR2, CIRBP, CLXN, CMKLR1, COL1A1, COL1A2, COL5A3, COL6A2, COL7A1, COPS8, CORO1C, COTL1, CPA1, CPA5, CRTC1, CSNK1A1, CSRNP1, CSRP1, CTSD, CUBN, CUEDC1, CYGB, DAB2IP, DAOA, DLGAP1, DPEP1, ECE1, EDN2, EEPD1, EHD1, EMILIN1, ENG, EPHA2, EPHB4, ERCC4, ERG, ESR1, EXT1, FAM43A, FARS2, FOXP4, FRMD4A, FZD2, GDF15, GLI2, GLIPR2, GLIS2, GRK5, GSE1, GSN, GYPC, HAAO, HDAC7, HES1, HEYL, HHAT, HIF1A, HS1BP3, HTRA3, IER2, IER3, IFT81, INHBA, IRF2BP2, IRX3, ITGB3, JAG1, JDP2, KCNG4, KCNRG, KCTD10, KCTD6, KIRREL1, KLF6, KMT2C, KMT2E, KRT80, LAPTM4A, LASP1, LIF, LIMK2, LMNA, LMOD1, LNX1, LOXL1, LRIG1, LRRC74A, MAGEF1, MCL1, MEAK7, MED13L, MEDAG, MEF2D, MIDN, MMP14, MMP2, MOK, MROH5, MRPS18A, MXRA8, MYEOV, MYH9, MYOF, NANOS3, NCOR2, NEK6, NES, NFIX, NIBAN2, NINJ2, NOL4L, NOTCH1, NR2E3, NRP2, NTMT1, NUAK2, OTOS, PAPPA, PARD6B, PCDHGC5, PDE9A, PDGFRB, PDLIM2, PDLIM4, PDZD2, PEDS1, PEX26, PFN2, PGRMC2, PHC2, PHLDB1, PIGP, PIM1, PITRM1, PKNOX2, PLEC, PLEKHG3, PLXNA2, PLXND1, POFUT2, PPL, PRDM16, PRKAG2, PRR5L, PRSS38, PSAP, PSMB1, PTK2, PXDN, RAB11FIP4, RAD23B, RAI1, RAPGEF1, RASA3, RASL11B, RBFOX2, ROCK2, ROR1, RXRA, RYBP, S100A16, S100A2, SEC22B, SGCA, SH3BP4, SH3TC1, SHB, SLC39A11, SLC39A14, SLC6A6, SLC7A10, SMAD3, SMAD6, SMAD7, SNAI1, SOCS3, SPRED1, SPSB1, SRP14, SRSF10, SS18, SSC5D, STEAP1B, STK10, STK40, STMN1, STN1, SWAP70, SYN3, SYNM, SYNPO, SYT7, TBC1D1, TBC1D16, TBL1XR1, TENM4, TGFBI, TIMP2, TMCC2, TMEM38B, TMPO, TNS1, TOM1L2, TOMM20, TRAM2, TRIM62, TRIM9, TRIO, TRNP1, TTC7A, TWIST2, TXNRD2, UACA, VASN, VCL, WNT7B, ZDHHC1, ZFHX3, ZFP36L2, ZMIZ1, ZMYND8, ZNF703, ZNF706, ZNRF3

Column: 41598_2022_27293_MOESM3_ESM.xlsx-List_of_super_enhancers-Unnamed_3
Caption: key regulators of hNCC development, including SOX9, MSX1, and MSX232–34 (Fig. 3A, Supplementary Table **S2**)  Supplementary Table S2
Genes (893): A4GALT, ABCC3, ABHD12, ABR, ABTB2, ACAP3, ACOT7, ACOX3, ACOXL, ACSF3, ADA, ADA2, ADAM11, ADAMTS14, ADAMTS2, ADCY3, ADCY6, ADGRA1, ADGRA2, ADGRB2, ADGRD1, ADGRL1, ADPRHL1, ADRA2C, AFAP1, AGAP1, AGPAT4, AHNAK, AJAP1, AKNA, AKT2, ALDH2, ALLC, AMZ1, ANKH, ANXA2R, AOPEP, AP2A2, APBA2, ARC, ARHGAP12, ARHGAP35, ARHGEF7, ARID3B, ARK2C, ARL4C, ARMC5, ARMC7, ARRB1, ASAP2, ASB6, ASPNAT, ASS1, ATG4B, ATG9B, ATOH8, ATP11A, ATP6V0D1, ATP9A, ATP9B, AXIN1, AXIN2, BAG3, BANP, BARHL1, BCAR3, BCAS4, BCL7A, BCL7C, BCL9L, BDH1, BEND3, BICD2, BICDL1, BIN3, BOC, BRD1, BRD7, BRF1, BRI3, BTG2, C10orf105, C14orf132, C14orf180, C16orf95, C1orf174, C20orf203, CABIN1, CACNA1A, CACNA1C, CACNA1I, CACNA2D2, CALM1, CALML3, CAMK2B, CAMK2G, CAMKK2, CAMKV, CAMSAP1, CAMTA1, CARHSP1, CARM1, CARS2, CBS, CCDC12, CCDC154, CCDC167, CCDC182, CCDC88C, CCDC9, CCDC97, CCND2, CCNJL, CD276, CD300A, CD4, CD74, CD82, CDC25B, CDC42BPB, CDC42EP2, CDC50B, CDH23, CDH4, CEBPA, CELF4, CELSR1, CENPP, CEP72, CERK, CFAP74, CHCHD6, CHD3, CHD4, CHD9, CHID1, CHRDL2, CHRNA4, CHST11, CHST3, CHSY1, CLEC16A, CLEC19A, CLIC4, CLIP2, CLMB, CMIP, CMKLR1, COA8, COL13A1, COL16A1, COL20A1, COL23A1, COL2A1, COL4A6, COL5A1, COL6A2, COPS8, COQ8A, COQ8B, CORO2A, CPA5, CPNE5, CRABP2, CRAMP1, CRTC1, CTBP2, CTC1, CTDP1, CTIF, CTNNBIP1, CUEDC1, CUX1, CYFIP1, CYGB, CYRIA, CYTH3, DAB2IP, DAG1, DAPK1, DAZAP1, DCLRE1C, DCP1B, DDX1, DDX25, DDX51, DENND2A, DENND2B, DENND3, DERL3, DGKD, DHRS3, DIDO1, DIP2C, DIS3L2, DLG1, DLG4, DLG5, DLGAP4, DLK1, DLL1, DMRT3, DNAAF5, DNM1, DNMBP, DOCK6, DOK7, DPEP1, DRD4, DSCAML1, DTX4, DUSP7, DYNC2I2, DYSF, EBF3, ECE1, EDN3, EEFSEC, EFNB1, EFR3B, EGFL7, EHBP1L1, EHMT1, EIPR1, ELFN1, ELN, EMID1, EMILIN1, EMILIN3, EMX2, ENG, EPB41L1, EPHB2, EPOP, EPPK1, EPS15L1, EPS8L3, ERCC1, ERI3, ERICH1, ERMARD, EVI5L, EVL, EXD3, EXTL1, F2RL3, FAM156B, FAM20C, FAM222A, FAM241B, FAM53A, FAM53B, FANCA, FBN3, FBRSL1, FBXL14, FCHO1, FCN1, FCSK, FGD2, FGF1, FGF18, FGFR2, FLNA, FLNB, FLNC, FMNL3, FOSL2, FOXD2, FOXL1, FOXP4, FRMD1, FRMD4A, FUBP3, FXYD3, FYN, FZD2, GADD45G, GAK, GALNS, GALNT2, GALNT9, GAPDH, GAS1, GATA5, GATAD2A, GHRH, GLIS1, GMEB2, GNA12, GNAI2, GNAZ, GNB1L, GPATCH2L, GPC1, GPR107, GPR132, GPR35, GPT2, GRB10, GRID1, GRIP2, GRM4, GTF2IRD1, GTF3C1, H6PD, HAAO, HABP2, HDAC4, HDLBP, HECTD4, HEMK1, HERC1, HES4, HEXIM2, HHAT, HIP1, HJURP, HK1, HNRNPL, HPCAL1, HRCT1, HS6ST1, HSPA9, HTRA1, HUNK, ID2, ID3, IFFO2, IFI6, IGF2BP3, IGLL1, IL17B, INAVA, INCENP, INPP4A, IQSEC1, IQSEC3, IRF8, ITGA11, ITGB5, ITPK1, ITPR3, JADE2, JARID2, JDP2, KANK4, KATNAL1, KATNIP, KCNAB2, KCNC1, KCNC3, KCNF1, KCNN3, KCNQ1, KCNQ4, KCTD15, KDM8, KIAA0930, KIAA1614, KIAA1671, KIF1A, KIF21B, KIF26A, KIFC3, KIRREL2, KIRREL3, KLF12, KLF13, KLF9, KLHDC4, KNDC1, KRT80, KSR1, L1CAM, LAMC3, LAPTM4A, LASP1, LDB1, LFNG, LHFPL7, LHX3, LHX5, LIF, LIMD1, LINGO1, LLGL1, LMCD1, LMO1, LMOD1, LMTK1, LMTK2, LMX1B, LPCAT1, LPIN1, LRP1, LRP4, LRP5, LRP8, LRRC32, LRRC4, LRRN2, LSP1, LTBP2, LTBP4, LY6E, LZTS2, MAEA, MAML3, MAN1C1, MAP1LC3B2, MAP3K11, MAP3K14, MAPKAPK3, MARCKSL1, MARK2, MBP, MCAM, MCM5, MDGA1, MECOM, MED13L, MED26, MEF2A, MEGF8, MELTF, MEOX1, METRN, METRNL, MFAP2, MGAT3, MGAT5B, MGRN1, MICALL1, MICALL2, MIDEAS, MMP14, MMP17, MMRN2, MRC2, MROH5, MRPL14, MRPS18A, MRPS6, MRTFA, MSI1, MSX1, MSX2, MXD4, MXRA7, MXRA8, MYCN, MYEOV, MYLK, MYLK2, MYO18A, MYO7A, MYT1, MYT1L, NAB2, NACC2, NADSYN1, NANOS3, NBEAL2, NBPF1, NCK2, NCKAP5L, NCS1, NDRG4, NDUFA10, NECAB2, NECTIN1, NELFA, NES, NEURL1B, NF2, NFASC, NFATC1, NFIC, NFKBIA, NHERF1, NHSL3, NINJ2, NINL, NISCH, NKAIN1, NKAIN4, NKD1, NKD2, NOL4L, NOTCH4, NPEPL1, NPHP4, NQO2, NR5A1, NRROS, NRSN2, NRXN2, NSG2, NTF3, NTM, NTN1, NUMA1, NUP210, NYAP1, NYX, OAF, OAT, OBSCN, OLFM1, OLFML2A, OPTC, ORAI3, OSBPL5, OTOF, OTOS, OTX1, P2RY6, P3H3, PACS2, PADI1, PAK4, PARD6G, PAX7, PBX4, PCBP3, PCCA, PCDH7, PCGF3, PCNT, PDE1B, PDE6B, PDE9A, PDGFA, PDGFRA, PDGFRB, PDLIM7, PDPK1, PDXK, PEAR1, PEPD, PFKFB3, PFKP, PHB1, PHF2, PHF21B, PIEZO1, PITPNM2, PJA1, PKNOX2, PLCB3, PLEC, PLEKHA2, PLEKHB1, PLEKHG4B, PLEKHH3, PLEKHM2, PLEKHO2, PLPP7, PLXNA2, PLXNB1, PNMA2, POLR1A, POMC, POR, PPARGC1B, PPFIA1, PPFIA3, PPFIBP2, PPM1F, PPP1R12C, PPP1R26, PPP1R37, PPP2R1B, PPP2R2D, PPP2R5C, PRDM15, PRDM16, PRELP, PRIMA1, PRKAR1B, PRODH, PROSER2, PRR12, PRRC2B, PRRT2, PRSS8, PSAPL1, PSD4, PSMB1, PSMG1, PTGIS, PTMA, PTMS, PTPA, PTPN23, PTPRN2, PTPRS, PTPRU, PXDC1, PXDN, PXN, QSER1, QSOX2, RAB11FIP4, RAD51B, RADIL, RALGAPB, RAMP1, RAP1GAP, RAPGEF1, RARA, RASSF3, RBFOX3, RBM19, RBM20, RCC2, REM2, RFX1, RHBDD2, RHBG, RHOU, RHPN1, RILPL1, RIMBP2, RIN2, RIPOR3, RMP64, RNF130, RNF213, RNF220, RNF223, ROCK2, ROR2, RP1L1, RPH3AL, RPL38, RPS24, RPS6KA1, RPS6KA2, RPS6KA4, RPUSD4, RRAGC, RRBP1, RREB1, RRM2, RSPO1, RTEL1, RTN4RL1, RTP5, RUNX3, SACK1F, SACS, SAE1, SAFB2, SBNO2, SCML4, SCN4A, SCOC, SCUBE1, SDC1, SDC3, SDC4, SDCBP2, SDK1, SEC14L2, SEC31B, SEMA3B, SEMA3F, SEMA4C, SEMA4D, SEMA6A, SEMA7A, SERTAD1, SERTAD2, SFR1, SFRP1, SFSWAP, SH2B3, SH2D3C, SH3BP1, SH3BP2, SH3GL1, SH3GLB2, SH3PXD2A, SH3PXD2B, SHANK2, SHANK3, SHB, SHF, SHISAL1, SIL1, SIPA1L3, SIRPA, SIX2, SLC13A3, SLC1A7, SLC22A11, SLC25A29, SLC29A3, SLC38A12, SLC44A2, SLC45A3, SLC7A5, SLC9A1, SLC9A8, SLC9D1, SLCO2A1, SLIT3, SLX4, SMAD3, SMAD7, SMARCA2, SMARCA4, SMG6, SMG9, SMIM5, SNED1, SNN, SNX33, SOCS3, SORCS2, SOX4, SOX6, SOX9, SP2, SP3, SPACA6, SPEG, SPNS2, SPOCD1, SPTBN2, SPTBN5, SRC, ST3GAL2, ST6GAL1, STARD8, STK10, STK24, STK32C, STK40, STPG1, STX18, STX2, SUN2, SYNPO, SYT7, TACC2, TAF4, TAFA5, TBC1D14, TBC1D22A, TBC1D9B, TCF7L1, TCF7L2, TEAD4, TENM4, TENT4A, TEX264, TFAP2C, TGFBI, THRA, TIMP3, TK2, TLN2, TMC6, TMEM106A, TMEM132C, TMEM18, TMEM201, TMEM204, TMEM209, TMEM255B, TMEM266, TMEM44, TMEM92, TMEM94, TMPRSS4, TNFRSF14, TNFRSF1B, TNS1, TNS2, TOB2, TOLLIP, TOM1, TP73, TPCN1, TPCN2, TPTEP2-CSNK1E, TRABD2B, TRAF3, TRAF3IP2, TRAPPC12, TRERF1, TRIM71, TRIM8, TRPC4AP, TSC2, TSNARE1, TSPAN15, TSPAN17, TSPAN32, TSPAN9, TTC28, TTLL12, TTYH2, TXN2, TYRO3, TYW1, UACA, UBA7, UBAC1, UBE2O, UBL4B, UBTD1, UBXN11, UNC5B, UNCX, UNK, URB1, USP20, USP22, USP7, VANGL2, VASH1, VASN, VDAC1, VEGFA, VIPR2, VPS26C, VSTM2L, VWA1, VWCE, WASF2, WDR20, WDR27, WDR37, WDR5, WDR81, WDTC1, WFIKKN1, WFIKKN2, WNK2, WNT11, WNT4, WNT7A, WNT9A, WSB1, XXYLT1, YWHAG, YY1, ZBTB17, ZBTB40, ZBTB5, ZBTB7B, ZC3H3, ZC3H4, ZC3H7B, ZCCHC24, ZDHHC7, ZFAND3, ZFP36, ZFPM1, ZFR2, ZIC5, ZMIZ1, ZMYND8, ZNF185, ZNF324, ZNF362, ZNF385C, ZNF423, ZNF462, ZNF469, ZNF48, ZNF497, ZNF503, ZNF516, ZNF532, ZNF579, ZNF582, ZNF584, ZNF618, ZNF629, ZNF696, ZNF74, ZNF747, ZNF750, ZNF839, ZNRF1, ZNRF3, ZNRF4, ZXDC
